Source: Rummagene, which extracts columns of genes from supplementary tables. Genes are given as human symbols even where the study used another organism, and not in the table's order.

Genes (21): FGFR3 CDKN2C KDM6A FBXW7 SMARCE1 SMO SMARCB1 PIK3CA BAP1 PTEN KLF4 NF2 EZH2 SUFU AKT1 CHEK2 CDH1 PBRM1 TRAF7 POLR2A ARID1A
Column: noae082.nxml-Table_1-Gene

Paper: PMC11449035
